Paper: PMC2958897
Source: Rummagene, which extracts columns of genes from supplementary tables. Genes are given as human symbols even where the study used another organism, and not in the table's order.

Column: 1471-2121-11-76-S3.XLSX-Table_S1B-Unnamed_1
Caption: The genome-wide mRNA expression profiles of T**3**  Additional file 3Table S1B. 84 genes abundantly differentially expressed in T3/CMHDF cells  Click here for file
Genes (62): AEBP2, ANKRD37, ATF3, ATP6V0D2, BNIP3, BRINP3, CGA, COX6A1, CREB5, DPPA3, EGR2, EGR3, EGR4, EPHB1, FBXO33, FGF11, FOSB, FOXG1, GNAL, GNAS, HINT3, IGFBP2, IL11, JUN, KCNA1, KLF10, KLF11, LGALS1, MADCAM1, MAFF, MAGEA4, ME1, NEFL, NEFM, NFIX, NR4A2, OPCML, PARD6B, PCDH19, PGK1, PNKD, RAB6A, RBM17, RLIM, RNF5, RORA, SCNN1B, SH2D3C, SHISA2, SLC16A3, SLC2A1, SPAG4, SPINK1, STC1, STRN3, SYDE2, TAC1, TRPS1, UPK1A, USP53, ZNF367, ZNF652

Column: 1471-2121-11-76.nxml--Unnamed_1; 1471-2121-11-76-S5.XLS-Table_S2-Additional_file_11_Table_S2_The_expression_levels_and_fold-changes_of_21_stemness_genes_and_9_differentiation_markers
Caption: compared with those (GSE9440) of T3/MEF and T3/CMMEF cells determined previously [6] in Fig. **1**  The expression levels of "stemness" genes and differentiation markersGene SymbolTDGF1NANOGASH1LPOU5F1LDPPA4USP44SALL4POU5F1LECT1POU5F1P1DPPA2NMUAASSCOBLZNF208UGP2SMPDL3BMAP7USP28BUB1TERTMAP2NEUROD1VIMMSX1DESCOL1A1H19FN1DCN
Genes (28): AASS, ASH1L, BUB1, CNMD, COBL, COL1A1, CRIPTO, DCN, DES, DPPA2, DPPA4, FN1, MAP2, MAP7, MSX1, NANOG, NEUROD1, NMU, POU5F1, POU5F1B, SALL4, SMPDL3B, TERT, UGP2, USP28, USP44, VIM, ZNF208

Column: 1471-2121-11-76-S2.XLSX-Table_S1A-Unnamed_1
Caption: profiles of T3/HDF and T3/CMHDF cells were determined using Affymetrix human genome U133 plus **2**  Additional file 2Table S1A. 102 genes abundantly differentially expressed in T3/HDF cells  Click here for file
Genes (54): ABHD12B, BCL11B, CADM1, CALB1, CLC, CLIC6, CXCL5, CXCL6, EBI3, EIF4A1, EXPH5, FABP5, FAM20A, FGFR3, FUS, GAL, GARIN1B, GAS2L3, GATA3, GRHL3, HECTD1, HNRNPU, ID3, KCNE3, LCP1, LRAT, MAMDC2, MFAP5, MUC19, NETO1, NLRP7, NR5A2, NRK, NTS, NUP210, PCBP2, PCDH8, PCSK9, PPP1R3B, PRICKLE1, PRUNE2, PSAT1, RALGAPA2, RASGRF2, RGS5, RIMKLB, SALL4, SEMA6A, SERPINB4, TMTC1, TRPC6, UGP2, WNT3, ZNF577
